Paper: PMC5018994
Source: Rummagene, which extracts columns of genes from supplementary tables. Genes are given as human symbols even where the study used another organism, and not in the table's order.

Column: v1.xml-Table_3-Unnamed_2
Genes (12): NCSTN, ZBTB7B, ARHGEF2, SLC45A3, SDHC, MAP10, TRMT1L, FCRL4, BLZF1, PADI1, RBM8A, CRB1
